Paper: PMC6378276
Gene lists read by software from the paper's tables and supplementary files (Rummagene). Names were converted to human gene symbols, whatever the organism studied; row order is not kept.

Column: Table_1.xlsx-工作表1-Table_S1_Specific_primers_used_for_qRT-PCR
Caption: carried out as described (Zhang et al., 2017, 2018). qPCR primers are reported in **Supplementary Table S1**  Specific primers used for qRT-PCR  Click here for additional data file
Genes (5): ACTB FABP4 IRS1 PPARG GAPDH
